Paper: PMC4404138
Gene lists read by software from the paper's tables and supplementary files (Rummagene). Names were converted to human gene symbols, whatever the organism studied; row order is not kept.

Column: pone.0124462.s002.xlsx-Sheet1-Genes_affected_in_the_MHC-CELF_mild_line_MHC-CELF_-574
Caption: and differentially expressed genes that exhibit an absolute fold change ≥ 2 were identified (**S2**)  Genes affected in the MHC-CELFΔ mild line (MHC-CELFΔ-574).(XLSX)  Click here for additional data file
Genes (54): PPIL1, SLN, ABHD1, SCGB1C1, ID1, COL8A1, PPP1R1A, NUAK1, PHLDA1, ACTA1, GDF15, EGR1, ANO10, TTLL1, CES3, NPPB, MYL1, LRTM1, TNNT1, SYNPO2L, MYH7, DUSP26, PDLIM1, CCN2, CEP70, IFT81, MYL7, LAMB3, NMRK2, MLANA, FHL2, RBFOX1, ATF3, FBP2, ABRA, WHRN, HOPX, KCNV2, XIRP2, MOV10L1, DKK3, PLN, TNFRSF12A, SUN3, HAMP, RCAN1, SPSB4, MYBPHL, RYR2, MYOM2, SLC22A1, FOS, CRIP2, CORIN

Column: pone.0124462.s003.xlsx-Sheet1-Genes_affected_in_the_MHC-CELF_severe_line_MHC-CELF_-10
Caption: expressed genes that exhibit an absolute fold change ≥ 2 were identified (S2 and **S3**)  Genes affected in the MHC-CELFΔ severe line (MHC-CELFΔ-10).(XLSX)  Click here for additional data file
Genes (132): VGLL2, MAGIX, KRT18, FHL1, DDAH1, SPARC, ECI1, SLC13A4, HOPX, MFAP4, ID1, CIB3, DUSP23, TGFB3, ACTA1, PI16, MYL1, RBFOX1, CCN5, RAB15, RXRG, SYNPO, PAH, S100A11, GPR22, MFAP5, GADD45G, IFT81, TPM2, CKB, SNAI3, SERPINF1, RASL11B, NCAM1, HAMP, TIMP1, MYH7, RCAN1, TMOD4, GPX3, FBN1, SYPL2, PDE1B, CRLF1, FNDC5, SERPINE2, ANXA3, FBP2, WHRN, SLC22A1, LRTM1, HMGN3, RBP1, NUPR1, ANO10, P3H2, OLFML3, COL1A1, FKBP4, DECR1, ENO2, LAMB3, UCHL1, ADAMTS2, YIPF7, CHODL, NOX4, ITGBL1, CCN2, NMRK2, KCNV2, PVALB, SUN3, DHRS7C, GPT, ACTA2, SCN4B, MGP, TMEM176B, LOXL1, TNNT1, TNFRSF12A, GSTK1, FBLN2, GZMM, RETSAT, RPL3L, TBC1D10C, PPP1R1A, ADAMTSL2, APBB1, TSPO, COL18A1, EGR3, DGAT2, COMP, PHLDA1, F2R, ECM1, MEOX1, GDF15, LGALS4, ACOT1, PLVAP, PCOLCE, BGN, CTSK, EGR1, PTN, DUSP26, C4A, SLITRK4, PEA15, XIRP2, AHNAK2, TGFB2, COL8A1, SCX, ALDH1A1, ACTN1, FXYD6, TTLL1, MYL9, MMP15, CES3, NPC1, LGALS3, CYB5R3, NPPB, CARHSP1, EDN1, TMEM119
